Gene lists read by software from the paper's tables and supplementary files (Rummagene). Names were converted to human gene symbols, whatever the organism studied; row order is not kept.

Genes (66): CCND1, TXK, APP, IGFBP3, PTK2, PIK3CA, MMP9, NR1H4, PIK3R1, MAPK8, CFTR, TLR9, PARP1, CCNE1, TERT, ESR1, NOS2, BCL2L1, LCK, ERN1, ESR2, AKR1C2, MTOR, PSEN1, ABCC1, TNF, NCSTN, VEGFA, SLC5A1, HSP90AA1, PTGS1, PIK3CG, SERPINE1, INSR, IL2, PTGER2, ABCG2, RPS6KA3, MDM2, AR, CTSK, DYRK1A, CTSB, SRC, HNF4A, CYP19A1, AKT1, CDK5, AHR, BCL2, GSK3B, MMP1, AKR1C1, CDK2, PTGS2, MMP7, PIK3CB, CYP3A4, PTPRS, PGF, MAPT, PRKCD, BRAF, ABCB1, ERBB2, CSF1R
Column: fendo-13-920931.nxml--Target_name
Caption: Drugbank databases. The Venn diagram ( Figure 2 ) showed that 67 targets ( **Table 2**)  The information of 67 overlapped targetsABCB1ABCC1ABCG2AHRAKR1C1AKR1C2AKT1APPARBCL2BCL2L1BRAFCCND1CCNE1CDK2CDK5CFTRCSF1RCTSBCTSKCYP19A1CYP3A4DYRK1AERBB2ERN1ESR1ESR2GSK3BHNF4AHSP90AA1IGFBP3IL2INSRLCKMAPK8MAPTMDM2MMP1MMP7MMP9MTORNCSTNNOS2NR1H4PARP1PGFPIK3CAPIK3CBPIK3CGPIK3R1PPARγPRKCDPSEN1PTGER2PTGS1PTGS2PTK2PTPRSRPS6KA3SERPINE1SLC5A1SRCTERTTLR9TNFTXKVEGFA

Paper: PMC9279576
